Paper: PMC6353566
Source: Rummagene, which extracts columns of genes from supplementary tables. Genes are given as human symbols even where the study used another organism, and not in the table's order.

Column: v1.xml-Table-Illumina_Gene_Annotation
Genes (13): MAN2B1 RPS6KA1 TCF3 PEAK1 MGRN1 MAD1L1 PPP1CA GARRE1 C6orf136 S100A2 RAD51B RPTOR NCOR2
